Paper: PMC5308635
Gene lists read by software from the paper's tables and supplementary files (Rummagene). Names were converted to human gene symbols, whatever the organism studied; row order is not kept.

Column: oncotarget-07-61054.nxml--gene1
Caption: with high scores among the 31 mapped candidates (Table 3). For example, the fusion BCAS3-BCAS**4**  The top 10 of remaining gene fusions of breast cancer ranked by RWCFusion apart from the previously known high-risk gene fusions in Table 3ZNF217ACSF2STAC2DOK5PPM1DSKAP1SEPT10NAAASYNRGLRRFIP2
Genes (16): BCR CBFB CCDC6 CEP43 FGFR1OP2 FIP1L1 FOXO1 KMT2A MYO9B NDE1 NIN NUP98 PAPOLA PAX3 PAX7 PDGFRB

Column: oncotarget-07-61054.nxml--gene2
Genes (14): ABL1 AK7 CREBBP FCHO1 FGFR1 FOXO1 JAK2 MYH11 NCOA1 NIN PAX7 PDGFRA PDGFRB TOP1

Column: oncotarget-07-61054.nxml--left_gene
Genes (10): ACACA AHCTF1 MED1 PPP1R12A STARD3 SULF2 SUMF1 THRA TOB1 USP32

Column: oncotarget-07-61054.nxml--right_gene
Genes (10): ACSF2 DOK5 LRRFIP2 NAAA PPM1D SEPTIN10 SKAP1 STAC2 SYNRG ZNF217
